Paper: PMC8567593
Gene lists read by software from the paper's tables and supplementary files (Rummagene). Names were converted to human gene symbols, whatever the organism studied; row order is not kept.

Column: 12864_2021_8108_MOESM1_ESM.docx-4-Table_S5_Information_of_the_overlapped_23_genes_1
Caption: screening power. The detailed descriptions of all PA variables are listed in Supplementary Table **S1**  Additional file 1
Genes (17): ADORA3 CEP85 CROCC EFNA1 EPHB2 ERI3 FAAP20 FNBP1L JAK1 MAP3K6 PEX10 PIK3CD STK40 VPS13D VPS45 WNT4 ZMYM4
